Source: Rummagene, which extracts columns of genes from supplementary tables. Genes are given as human symbols even where the study used another organism, and not in the table's order.

Genes (10): ACAA2 BDH2 COX6A1 COX7B CPT1A IDH1 IDH3A MPC1 MRPL34 NDUFAB1
Column: v1.xml-Table_1-SYMBOL

Paper: PMC12361919
